Gene lists read by software from the paper's tables and supplementary files (Rummagene). Names were converted to human gene symbols, whatever the organism studied; row order is not kept.

Genes (8): RPS16, RPS13, RPS20, RPS18, RPS15, RPS17, RPS21, RPS19
Column: Data_Sheet_1.pdf-3-Unnamed_1

Genes (5): RPS24, RPS27, HTR1E, RPS26, RPS28
Column: Data_Sheet_1.pdf-4-Unnamed_1

Genes (12): RPS13, RPS26, RPS17, RPS19, RPS27, RPS20, PSMD1, RPS15, RPS24, RGN, RPS16, RPS21
Column: Data_Sheet_1.pdf-50-OTH19

Genes (9): RPS13, RPS17, RPS16, RPS24, RPS15, RPS21, HTR1E, RPS19, RPS28
Column: Data_Sheet_1.pdf-61-S12

Paper: PMC11480045
